Paper: PMC5859020
Gene lists read by software from the paper's tables and supplementary files (Rummagene). Names were converted to human gene symbols, whatever the organism studied; row order is not kept.

Column: 41598_2018_Article_23215.nxml--Gene
Caption: Developing embryonal discs (three per group, HH **1**)  Primers used for RT-PCRGAPDHHOXD13CTNNB1PITX2LEF1WNT11PRKCACAMK2DROCK1ROCK2
Genes (10): ROCK2 LEF1 PITX2 GAPDH ROCK1 CTNNB1 HOXD13 CAMK2D WNT11 PRKCA
